Paper: PMC6607393
Gene lists read by software from the paper's tables and supplementary files (Rummagene). Names were converted to human gene symbols, whatever the organism studied; row order is not kept.

Column: ol-18-02-1011.nxml--Symbols
Caption: variability (SD≥0.10) in lung ADCs. Characteristics of the 9 CGI CpGs are summarized in **Table II**  Characteristics of the 9-CpG CpG island methylation panelMDFIHOXD3CMTM2PAX3LYPD5LVRNRPL39LGRIK2CPLX2
Genes (117): ACSF2 ACTA1 ACTL6B ACTN2 ADCY2 ADRA2C AJAP1 AKR7L ALX4 ATP8A2 BNC1 CACNA1A CBLN4 CDO1 CMTM2 CORO6 CPLX2 CPXM2 CRMP1 CUX2 CWH43 CXCL5 DCC DLX5 DOCK2 DPYS DRD5 EDN3 EPO FAM43B FERD3L FLT4 FOXI2 FSD1 FTH1 GALR1 GPR26 GPR6 GREM1 GRIK2 GRIK3 GRM6 GRM7 GSX1 HAND2 HBQ1 HOXA13 HOXA4 HOXA7 HOXA9 HOXB4 HOXD10 HOXD12 HOXD3 HOXD4 HOXD9 HS3ST2 KCNA1 KCNA5 KCNS2 LEP LHX1 LVRN LYPD5 MAL MDFI MSC MYOD1 NDRG2 NEFM NETO1 NID2 NKX6-2 NMBR NPTX2 NPY NR2E1 NRSN1 NTRK3 PAX3 PAX7 PHOX2A POU3F3 POU4F2 PRDM14 PRLHR QRFPR RPL39L SALL3 SCRT1 SFRP2 SIX6 SLC18A3 SLC2A14 SLC5A8 SLC6A2 SMPD3 SORCS3 SOX1 SOX14 SOX17 SPHKAP SPMIP5 SST TBX20 TBX4 TLX3 TMEM179 TRIM58 TUBB6 VSX2 WNK2 WT1 ZNF177 ZNF541 ZNF560 ZNF677

Column: ol-18-02-1011.nxml--Symbol
Genes (9): CMTM2 CPLX2 GRIK2 HOXD3 LVRN LYPD5 MDFI PAX3 RPL39L
